Paper: PMC11160713
Gene lists read by software from the paper's tables and supplementary files (Rummagene). Names were converted to human gene symbols, whatever the organism studied; row order is not kept.

Column: nihpp-2024.05.30.596295v1.nxml-Table_1-Antigen_Reagent
Genes (6): ITGAE CXCR3 PTPRC CD8A CD4 CD69
